Paper: PMC9241446 (part 50 of 50)
Source: Rummagene, which extracts columns of genes from supplementary tables. Genes are given as human symbols even where the study used another organism, and not in the table's order.

Column: DataSheet_1.xlsx-Supplementary_file_1-Unnamed_913
Caption: R-packages limma (28) and clusterProfiler (29) respectively. The gene set libraries for GSEA ( **Supplementary File 1**)  Gene set library for GSEA  Click here for additional data file
Genes (5): ABRA, ZNF672, B3GNT2, NR1I3, NFYC

Column: DataSheet_1.xlsx-Supplementary_file_1-Unnamed_914
Caption: R-packages limma (28) and clusterProfiler (29) respectively. The gene set libraries for GSEA ( **Supplementary File 1**)  Gene set library for GSEA  Click here for additional data file
Genes (5): ZNF670, PRMT2, TSSK4, PRDM16, CHEK1

Column: DataSheet_1.xlsx-Supplementary_file_1-Unnamed_915
Caption: R-packages limma (28) and clusterProfiler (29) respectively. The gene set libraries for GSEA ( **Supplementary File 1**)  Gene set library for GSEA  Click here for additional data file
Genes (5): TSSK2, PRMT5, AEBP1, SRRT, NHLH2

Column: DataSheet_1.xlsx-Supplementary_file_1-Unnamed_916
Caption: R-packages limma (28) and clusterProfiler (29) respectively. The gene set libraries for GSEA ( **Supplementary File 1**)  Gene set library for GSEA  Click here for additional data file
Genes (5): HIF3A, TSSK3, HR, NHLH1, PROX1

Column: DataSheet_1.xlsx-Supplementary_file_1-Unnamed_917
Caption: R-packages limma (28) and clusterProfiler (29) respectively. The gene set libraries for GSEA ( **Supplementary File 1**)  Gene set library for GSEA  Click here for additional data file
Genes (5): PRMT1, CHEK2, MTDH, CSTA, ZBTB21

Column: DataSheet_1.xlsx-Supplementary_file_1-Unnamed_918
Caption: R-packages limma (28) and clusterProfiler (29) respectively. The gene set libraries for GSEA ( **Supplementary File 1**)  Gene set library for GSEA  Click here for additional data file
Genes (5): APBB1, PPP2CB, PPP2CA, EPCAM, FOXO6

Column: DataSheet_1.xlsx-Supplementary_file_1-Unnamed_919
Caption: R-packages limma (28) and clusterProfiler (29) respectively. The gene set libraries for GSEA ( **Supplementary File 1**)  Gene set library for GSEA  Click here for additional data file
Genes (5): CST3, AAMDC, FOXO4, CSRP3, PARP9

Column: DataSheet_1.xlsx-Supplementary_file_1-Unnamed_920
Caption: R-packages limma (28) and clusterProfiler (29) respectively. The gene set libraries for GSEA ( **Supplementary File 1**)  Gene set library for GSEA  Click here for additional data file
Genes (5): NR6A1, TEAD1, SERP1, FOXO3, TBL1X

Column: DataSheet_1.xlsx-Supplementary_file_1-Unnamed_921
Caption: R-packages limma (28) and clusterProfiler (29) respectively. The gene set libraries for GSEA ( **Supplementary File 1**)  Gene set library for GSEA  Click here for additional data file
Genes (5): ZNF821, FOXO1, MARF1, ZNF589, SERP2

Column: DataSheet_1.xlsx-Supplementary_file_1-Unnamed_922
Caption: R-packages limma (28) and clusterProfiler (29) respectively. The gene set libraries for GSEA ( **Supplementary File 1**)  Gene set library for GSEA  Click here for additional data file
Genes (5): RAB8A, CIC, HNRNPH1, RUVBL1, BTRC

Column: DataSheet_1.xlsx-Supplementary_file_1-Unnamed_923
Caption: R-packages limma (28) and clusterProfiler (29) respectively. The gene set libraries for GSEA ( **Supplementary File 1**)  Gene set library for GSEA  Click here for additional data file
Genes (5): LCMT1, TEAD2, YY2, ZNF2, SLC11A1

Column: DataSheet_1.xlsx-Supplementary_file_1-Unnamed_924
Caption: R-packages limma (28) and clusterProfiler (29) respectively. The gene set libraries for GSEA ( **Supplementary File 1**)  Gene set library for GSEA  Click here for additional data file
Genes (5): BCL11B, YY1, AVP, TEAD3, MAP4K4

Column: DataSheet_1.xlsx-Supplementary_file_1-Unnamed_925
Caption: R-packages limma (28) and clusterProfiler (29) respectively. The gene set libraries for GSEA ( **Supplementary File 1**)  Gene set library for GSEA  Click here for additional data file
Genes (5): GDF2, MAP4K5, RUVBL2, ZNF354B, ZNF345

Column: DataSheet_1.xlsx-Supplementary_file_1-Unnamed_926
Caption: R-packages limma (28) and clusterProfiler (29) respectively. The gene set libraries for GSEA ( **Supplementary File 1**)  Gene set library for GSEA  Click here for additional data file
Genes (5): TGFB1, ZNF354A, SAP18, GDF7, TEAD4

Column: DataSheet_1.xlsx-Supplementary_file_1-Unnamed_927
Caption: R-packages limma (28) and clusterProfiler (29) respectively. The gene set libraries for GSEA ( **Supplementary File 1**)  Gene set library for GSEA  Click here for additional data file
Genes (5): HAS3, WWOX, ZNF354C, OGA, GDF6

Column: DataSheet_1.xlsx-Supplementary_file_1-Unnamed_928
Caption: R-packages limma (28) and clusterProfiler (29) respectively. The gene set libraries for GSEA ( **Supplementary File 1**)  Gene set library for GSEA  Click here for additional data file
Genes (5): BRD4, ZNF668, TRERF1, TGFB2, PTH

Column: DataSheet_1.xlsx-Supplementary_file_1-Unnamed_929
Caption: R-packages limma (28) and clusterProfiler (29) respectively. The gene set libraries for GSEA ( **Supplementary File 1**)  Gene set library for GSEA  Click here for additional data file
Genes (5): APLP2, SIM2, EIF5B, BRD3, PITX3

Column: DataSheet_1.xlsx-Supplementary_file_1-Unnamed_930
Caption: R-packages limma (28) and clusterProfiler (29) respectively. The gene set libraries for GSEA ( **Supplementary File 1**)  Gene set library for GSEA  Click here for additional data file
Genes (5): EPB41L4B, PITX2, SHISA5, BRD2, VGLL2

Column: DataSheet_1.xlsx-Supplementary_file_1-Unnamed_931
Caption: R-packages limma (28) and clusterProfiler (29) respectively. The gene set libraries for GSEA ( **Supplementary File 1**)  Gene set library for GSEA  Click here for additional data file
Genes (5): MATK, CUX2, CDKN2B, ZNF665, ZFPM2

Column: DataSheet_1.xlsx-Supplementary_file_1-Unnamed_932
Caption: R-packages limma (28) and clusterProfiler (29) respectively. The gene set libraries for GSEA ( **Supplementary File 1**)  Gene set library for GSEA  Click here for additional data file
Genes (5): LMO7, EN1, SIM1, HRAS, ZNF660

Column: DataSheet_1.xlsx-Supplementary_file_1-Unnamed_934
Caption: R-packages limma (28) and clusterProfiler (29) respectively. The gene set libraries for GSEA ( **Supplementary File 1**)  Gene set library for GSEA  Click here for additional data file
Genes (5): TGFB1, NR1H2, SCG3, VEZF1, CASZ1

Column: DataSheet_1.xlsx-Supplementary_file_1-Unnamed_935
Caption: R-packages limma (28) and clusterProfiler (29) respectively. The gene set libraries for GSEA ( **Supplementary File 1**)  Gene set library for GSEA  Click here for additional data file
Genes (5): PTCD2, ELP1, FOXN4, MANBA, TXK

Column: DataSheet_1.xlsx-Supplementary_file_1-Unnamed_936
Caption: R-packages limma (28) and clusterProfiler (29) respectively. The gene set libraries for GSEA ( **Supplementary File 1**)  Gene set library for GSEA  Click here for additional data file
Genes (5): ELP2, CREBRF, TGFB2, FOXN3, PDIA6

Column: DataSheet_1.xlsx-Supplementary_file_1-Unnamed_938
Caption: R-packages limma (28) and clusterProfiler (29) respectively. The gene set libraries for GSEA ( **Supplementary File 1**)  Gene set library for GSEA  Click here for additional data file
Genes (5): WWP2, SOX4, NFKB1, ATP1B4, CKAP4

Column: DataSheet_1.xlsx-Supplementary_file_1-Unnamed_939
Caption: R-packages limma (28) and clusterProfiler (29) respectively. The gene set libraries for GSEA ( **Supplementary File 1**)  Gene set library for GSEA  Click here for additional data file
Genes (5): NR1H4, FOXN1, TMEM115, POU4F1, HELZ2

Column: DataSheet_1.xlsx-Supplementary_file_1-Unnamed_940
Caption: R-packages limma (28) and clusterProfiler (29) respectively. The gene set libraries for GSEA ( **Supplementary File 1**)  Gene set library for GSEA  Click here for additional data file
Genes (5): SOX2, ELP3, ATP1B1, NFKB2, LOX

Column: DataSheet_1.xlsx-Supplementary_file_1-Unnamed_942
Caption: R-packages limma (28) and clusterProfiler (29) respectively. The gene set libraries for GSEA ( **Supplementary File 1**)  Gene set library for GSEA  Click here for additional data file
Genes (5): MYCN, BIRC5, MATN3, INPP5K, HSBP1

Column: DataSheet_1.xlsx-Supplementary_file_1-Unnamed_944
Caption: R-packages limma (28) and clusterProfiler (29) respectively. The gene set libraries for GSEA ( **Supplementary File 1**)  Gene set library for GSEA  Click here for additional data file
Genes (5): RRP1B, MYADM, TP53BP1, LTBP1, ZNF655

Column: DataSheet_1.xlsx-Supplementary_file_1-Unnamed_945
Caption: R-packages limma (28) and clusterProfiler (29) respectively. The gene set libraries for GSEA ( **Supplementary File 1**)  Gene set library for GSEA  Click here for additional data file
Genes (5): MDM2, NFIA, NRL, MAN2A2, KAT8

Column: DataSheet_1.xlsx-Supplementary_file_1-Unnamed_946
Caption: R-packages limma (28) and clusterProfiler (29) respectively. The gene set libraries for GSEA ( **Supplementary File 1**)  Gene set library for GSEA  Click here for additional data file
Genes (5): HFE, GTF2H3, UBD, KAT7, EID2B

Column: DataSheet_1.xlsx-Supplementary_file_1-Unnamed_947
Caption: R-packages limma (28) and clusterProfiler (29) respectively. The gene set libraries for GSEA ( **Supplementary File 1**)  Gene set library for GSEA  Click here for additional data file
Genes (5): MARK1, RORB, ZFP36L1, GTF2H4, SOX8

Column: DataSheet_1.xlsx-Supplementary_file_1-Unnamed_948
Caption: R-packages limma (28) and clusterProfiler (29) respectively. The gene set libraries for GSEA ( **Supplementary File 1**)  Gene set library for GSEA  Click here for additional data file
Genes (5): EDN1, RORC, RHOXF2B, TLE5, MAN2A1

Column: DataSheet_1.xlsx-Supplementary_file_1-Unnamed_949
Caption: R-packages limma (28) and clusterProfiler (29) respectively. The gene set libraries for GSEA ( **Supplementary File 1**)  Gene set library for GSEA  Click here for additional data file
Genes (6): ZNF3, CNGA2, MARK4, FOXM1, TFEC, HSFX1

Column: DataSheet_1.xlsx-Supplementary_file_1-Unnamed_950
Caption: R-packages limma (28) and clusterProfiler (29) respectively. The gene set libraries for GSEA ( **Supplementary File 1**)  Gene set library for GSEA  Click here for additional data file
Genes (6): RORA, ZNF7, CNGA3, GCFC2, MARK2, TFEB

Column: DataSheet_1.xlsx-Supplementary_file_1-Unnamed_951
Caption: R-packages limma (28) and clusterProfiler (29) respectively. The gene set libraries for GSEA ( **Supplementary File 1**)  Gene set library for GSEA  Click here for additional data file
Genes (6): USP25, LILRB1, CNGA4, NFIB, ZNF8, GLIS2

Column: DataSheet_1.xlsx-Supplementary_file_1-Unnamed_952
Caption: R-packages limma (28) and clusterProfiler (29) respectively. The gene set libraries for GSEA ( **Supplementary File 1**)  Gene set library for GSEA  Click here for additional data file
Genes (6): NIPBL, LIMK1, LIF, NLRP9, NFIC, PRKG2

Column: DataSheet_1.xlsx-Supplementary_file_1-Unnamed_953
Caption: R-packages limma (28) and clusterProfiler (29) respectively. The gene set libraries for GSEA ( **Supplementary File 1**)  Gene set library for GSEA  Click here for additional data file
Genes (6): RHBDD1, SCMH1, RHOG, FOSB, NLRP7, PRKG1

Column: DataSheet_1.xlsx-Supplementary_file_1-Unnamed_954
Caption: R-packages limma (28) and clusterProfiler (29) respectively. The gene set libraries for GSEA ( **Supplementary File 1**)  Gene set library for GSEA  Click here for additional data file
Genes (5): PIM2, AHRR, NME2, PTTG2, PPP2R5D

Column: DataSheet_1.xlsx-Supplementary_file_1-Unnamed_955
Caption: R-packages limma (28) and clusterProfiler (29) respectively. The gene set libraries for GSEA ( **Supplementary File 1**)  Gene set library for GSEA  Click here for additional data file
Genes (5): TGFBR1, HCLS1, NLRP8, CTCFL, TLR2

Column: DataSheet_1.xlsx-Supplementary_file_1-Unnamed_956
Caption: R-packages limma (28) and clusterProfiler (29) respectively. The gene set libraries for GSEA ( **Supplementary File 1**)  Gene set library for GSEA  Click here for additional data file
Genes (5): SETDB2, PPP2R5A, NLRP5, ENG, RHOQ

Column: DataSheet_1.xlsx-Supplementary_file_1-Unnamed_957
Caption: R-packages limma (28) and clusterProfiler (29) respectively. The gene set libraries for GSEA ( **Supplementary File 1**)  Gene set library for GSEA  Click here for additional data file
Genes (5): INHA, TGFBR2, PYHIN1, FUBP3, NLRP6

Column: DataSheet_1.xlsx-Supplementary_file_1-Unnamed_958
Caption: R-packages limma (28) and clusterProfiler (29) respectively. The gene set libraries for GSEA ( **Supplementary File 1**)  Gene set library for GSEA  Click here for additional data file
Genes (5): PHF6, FOXL2, FES, NLRP3, TLR9

Column: DataSheet_1.xlsx-Supplementary_file_1-Unnamed_959
Caption: R-packages limma (28) and clusterProfiler (29) respectively. The gene set libraries for GSEA ( **Supplementary File 1**)  Gene set library for GSEA  Click here for additional data file
Genes (5): FOXL1, CAMK4, FER, NLRP4, SETD3

Column: DataSheet_1.xlsx-Supplementary_file_1-Unnamed_960
Caption: R-packages limma (28) and clusterProfiler (29) respectively. The gene set libraries for GSEA ( **Supplementary File 1**)  Gene set library for GSEA  Click here for additional data file
Genes (5): GPBP1L1, MYT1L, ZNF639, MAN2B2, CAMK1

Column: DataSheet_1.xlsx-Supplementary_file_1-Unnamed_961
Caption: R-packages limma (28) and clusterProfiler (29) respectively. The gene set libraries for GSEA ( **Supplementary File 1**)  Gene set library for GSEA  Click here for additional data file
Genes (5): MAN2B1, CTDP1, NFE2L1, TLR4, NLRP2

Column: DataSheet_1.xlsx-Supplementary_file_1-Unnamed_962
Caption: R-packages limma (28) and clusterProfiler (29) respectively. The gene set libraries for GSEA ( **Supplementary File 1**)  Gene set library for GSEA  Click here for additional data file
Genes (5): TLR3, SMAD3, BMPR1A, NFE2L2, CDKN1A

Column: DataSheet_1.xlsx-Supplementary_file_1-Unnamed_963
Caption: R-packages limma (28) and clusterProfiler (29) respectively. The gene set libraries for GSEA ( **Supplementary File 1**)  Gene set library for GSEA  Click here for additional data file
Genes (5): ACVRL1, BMPR1B, RARG, ZC3H10, NFE2L3

Column: DataSheet_1.xlsx-Supplementary_file_1-Unnamed_964
Caption: R-packages limma (28) and clusterProfiler (29) respectively. The gene set libraries for GSEA ( **Supplementary File 1**)  Gene set library for GSEA  Click here for additional data file
Genes (5): TCF25, ZNF630, VGLL1, BPTF, STK3

Column: DataSheet_1.xlsx-Supplementary_file_1-Unnamed_965
Caption: R-packages limma (28) and clusterProfiler (29) respectively. The gene set libraries for GSEA ( **Supplementary File 1**)  Gene set library for GSEA  Click here for additional data file
Genes (5): STK4, L3MBTL1, CITED1, TCF21, WNT3A

Column: DataSheet_1.xlsx-Supplementary_file_1-Unnamed_966
Caption: R-packages limma (28) and clusterProfiler (29) respectively. The gene set libraries for GSEA ( **Supplementary File 1**)  Gene set library for GSEA  Click here for additional data file
Genes (5): HOXD13, FOXK2, WNT11, CITED2, NONO

Column: DataSheet_1.xlsx-Supplementary_file_1-Unnamed_967
Caption: R-packages limma (28) and clusterProfiler (29) respectively. The gene set libraries for GSEA ( **Supplementary File 1**)  Gene set library for GSEA  Click here for additional data file
Genes (5): CITED4, FOXK1, ERBB2, SMAD1, TCF20

Column: DataSheet_1.xlsx-Supplementary_file_1-Unnamed_968
Caption: R-packages limma (28) and clusterProfiler (29) respectively. The gene set libraries for GSEA ( **Supplementary File 1**)  Gene set library for GSEA  Click here for additional data file
Genes (5): EPHX2, MEOX2, MAN2C1, NPAT, GLI2

Column: DataSheet_1.xlsx-Supplementary_file_1-Unnamed_969
Caption: R-packages limma (28) and clusterProfiler (29) respectively. The gene set libraries for GSEA ( **Supplementary File 1**)  Gene set library for GSEA  Click here for additional data file
Genes (5): FGA, TDRD7, ZNF629, MEOX1, GLI1

Column: DataSheet_1.xlsx-Supplementary_file_1-Unnamed_970
Caption: R-packages limma (28) and clusterProfiler (29) respectively. The gene set libraries for GSEA ( **Supplementary File 1**)  Gene set library for GSEA  Click here for additional data file
Genes (5): ESR1, GLI3, FGG, PPRC1, ZNF624

Column: DataSheet_1.xlsx-Supplementary_file_1-Unnamed_971
Caption: R-packages limma (28) and clusterProfiler (29) respectively. The gene set libraries for GSEA ( **Supplementary File 1**)  Gene set library for GSEA  Click here for additional data file
Genes (5): ZNF623, HSFY1, TFE3, PPP2R3A, UPK3B

Column: DataSheet_1.xlsx-Supplementary_file_1-Unnamed_972
Caption: R-packages limma (28) and clusterProfiler (29) respectively. The gene set libraries for GSEA ( **Supplementary File 1**)  Gene set library for GSEA  Click here for additional data file
Genes (5): OXSR1, ESR2, TAF7L, FADD, ZNF621

Column: DataSheet_1.xlsx-Supplementary_file_1-Unnamed_974
Caption: R-packages limma (28) and clusterProfiler (29) respectively. The gene set libraries for GSEA ( **Supplementary File 1**)  Gene set library for GSEA  Click here for additional data file
Genes (5): PPP2R3B, NEUROD1, GDNF, PCGF2, ARNT

Column: DataSheet_1.xlsx-Supplementary_file_1-Unnamed_975
Caption: R-packages limma (28) and clusterProfiler (29) respectively. The gene set libraries for GSEA ( **Supplementary File 1**)  Gene set library for GSEA  Click here for additional data file
Genes (5): ELOC, KCTD6, UBTFL1, GABPA, FOXJ3

Column: DataSheet_1.xlsx-Supplementary_file_1-Unnamed_976
Caption: R-packages limma (28) and clusterProfiler (29) respectively. The gene set libraries for GSEA ( **Supplementary File 1**)  Gene set library for GSEA  Click here for additional data file
Genes (5): FGFR4, ZBTB33, SGPP2, ARNT2, ZNF568

Column: DataSheet_1.xlsx-Supplementary_file_1-Unnamed_978
Caption: R-packages limma (28) and clusterProfiler (29) respectively. The gene set libraries for GSEA ( **Supplementary File 1**)  Gene set library for GSEA  Click here for additional data file
Genes (5): ZNF567, KCTD7, PARP1, FOXJ2, HMHB1

Column: DataSheet_1.xlsx-Supplementary_file_1-Unnamed_979
Caption: R-packages limma (28) and clusterProfiler (29) respectively. The gene set libraries for GSEA ( **Supplementary File 1**)  Gene set library for GSEA  Click here for additional data file
Genes (5): FGR, FLOT2, DMRT1, BRD7, FOXJ1

Column: DataSheet_1.xlsx-Supplementary_file_1-Unnamed_981
Caption: R-packages limma (28) and clusterProfiler (29) respectively. The gene set libraries for GSEA ( **Supplementary File 1**)  Gene set library for GSEA  Click here for additional data file
Genes (5): THOC1, RPS6KB2, NKX6-3, ZNF616, KDM4A

Column: DataSheet_1.xlsx-Supplementary_file_1-Unnamed_982
Caption: R-packages limma (28) and clusterProfiler (29) respectively. The gene set libraries for GSEA ( **Supplementary File 1**)  Gene set library for GSEA  Click here for additional data file
Genes (5): TIPARP, ZNF615, SEMA4D, RPS6KB1, PROX2

Column: DataSheet_1.xlsx-Supplementary_file_1-Unnamed_983
Caption: R-packages limma (28) and clusterProfiler (29) respectively. The gene set libraries for GSEA ( **Supplementary File 1**)  Gene set library for GSEA  Click here for additional data file
Genes (5): MITF, THOC5, ZNF611, DTNBP1, PEAK1

Column: DataSheet_1.xlsx-Supplementary_file_1-Unnamed_984
Caption: R-packages limma (28) and clusterProfiler (29) respectively. The gene set libraries for GSEA ( **Supplementary File 1**)  Gene set library for GSEA  Click here for additional data file
Genes (5): BTBD8, AMTN, PARP9, ZNF610, TGFBR1

Column: DataSheet_1.xlsx-Supplementary_file_1-Unnamed_985
Caption: R-packages limma (28) and clusterProfiler (29) respectively. The gene set libraries for GSEA ( **Supplementary File 1**)  Gene set library for GSEA  Click here for additional data file
Genes (5): B4GALT7, HIPK2, F2RL1, DNM2, ZBTB48

Column: DataSheet_1.xlsx-Supplementary_file_1-Unnamed_986
Caption: R-packages limma (28) and clusterProfiler (29) respectively. The gene set libraries for GSEA ( **Supplementary File 1**)  Gene set library for GSEA  Click here for additional data file
Genes (5): CAMK2D, FHL2, WAC, HIC1, WNT16

Column: DataSheet_1.xlsx-Supplementary_file_1-Unnamed_987
Caption: R-packages limma (28) and clusterProfiler (29) respectively. The gene set libraries for GSEA ( **Supplementary File 1**)  Gene set library for GSEA  Click here for additional data file
Genes (5): LTK, SAFB, FOXI3, COPS5, NEUROG1

Column: DataSheet_1.xlsx-Supplementary_file_1-Unnamed_989
Caption: R-packages limma (28) and clusterProfiler (29) respectively. The gene set libraries for GSEA ( **Supplementary File 1**)  Gene set library for GSEA  Click here for additional data file
Genes (5): NEUROG3, FOXI1, DDX19B, CNOT7, CAMK2B

Column: DataSheet_1.xlsx-Supplementary_file_1-Unnamed_990
Caption: R-packages limma (28) and clusterProfiler (29) respectively. The gene set libraries for GSEA ( **Supplementary File 1**)  Gene set library for GSEA  Click here for additional data file
Genes (5): PTH, THBS1, CXXC1, RBL1, CNOT1

Column: DataSheet_1.xlsx-Supplementary_file_1-Unnamed_991
Caption: R-packages limma (28) and clusterProfiler (29) respectively. The gene set libraries for GSEA ( **Supplementary File 1**)  Gene set library for GSEA  Click here for additional data file
Genes (5): BARX1, CNOT2, EIF5B, PPP2R2A, RBL2

Column: DataSheet_1.xlsx-Supplementary_file_1-Unnamed_992
Caption: R-packages limma (28) and clusterProfiler (29) respectively. The gene set libraries for GSEA ( **Supplementary File 1**)  Gene set library for GSEA  Click here for additional data file
Genes (6): IFNG, RPS6KA5, YEATS4, CTNNB1, SLC24A4, BARX2

Column: DataSheet_1.xlsx-Supplementary_file_1-Unnamed_993
Caption: R-packages limma (28) and clusterProfiler (29) respectively. The gene set libraries for GSEA ( **Supplementary File 1**)  Gene set library for GSEA  Click here for additional data file
Genes (5): IFNK, PPM1F, YEATS2, SENP8, ADIRF

Column: DataSheet_1.xlsx-Supplementary_file_1-Unnamed_994
Caption: R-packages limma (28) and clusterProfiler (29) respectively. The gene set libraries for GSEA ( **Supplementary File 1**)  Gene set library for GSEA  Click here for additional data file
Genes (5): TERF2IP, RPS6KA4, PHIP, ZNF609, RSF1

Column: DataSheet_1.xlsx-Supplementary_file_1-Unnamed_995
Caption: R-packages limma (28) and clusterProfiler (29) respectively. The gene set libraries for GSEA ( **Supplementary File 1**)  Gene set library for GSEA  Click here for additional data file
Genes (5): SUMO1, RBMS3, RPTOR, PF4, MAPK9

Column: DataSheet_1.xlsx-Supplementary_file_1-Unnamed_996
Caption: R-packages limma (28) and clusterProfiler (29) respectively. The gene set libraries for GSEA ( **Supplementary File 1**)  Gene set library for GSEA  Click here for additional data file
Genes (5): RPS6KA6, PPIL4, USP36, ZNF607, IFNB1

Column: DataSheet_1.xlsx-Supplementary_file_1-Unnamed_997
Caption: R-packages limma (28) and clusterProfiler (29) respectively. The gene set libraries for GSEA ( **Supplementary File 1**)  Gene set library for GSEA  Click here for additional data file
Genes (5): HRAS, ZNF606, ZNF197, MAPK8, GTF2I

Column: DataSheet_1.xlsx-Supplementary_file_1-Unnamed_998
Caption: R-packages limma (28) and clusterProfiler (29) respectively. The gene set libraries for GSEA ( **Supplementary File 1**)  Gene set library for GSEA  Click here for additional data file
Genes (5): NFYA, RPS6KA1, EPO, ELAVL2, ZNF605

Column: DataSheet_1.xlsx-Supplementary_file_1-Unnamed_999
Caption: R-packages limma (28) and clusterProfiler (29) respectively. The gene set libraries for GSEA ( **Supplementary File 1**)  Gene set library for GSEA  Click here for additional data file
Genes (5): RPS6KA3, NR2C2, TGFB1, NFIX, BEND5

Column: DataSheet_1.xlsx-Supplementary_file_1-Unnamed_1000
Caption: R-packages limma (28) and clusterProfiler (29) respectively. The gene set libraries for GSEA ( **Supplementary File 1**)  Gene set library for GSEA  Click here for additional data file
Genes (5): ERC1, RPS6KA2, CSF3, WNT11, LMO2

Column: DataSheet_1.xlsx-Supplementary_file_1-Unnamed_1001
Caption: R-packages limma (28) and clusterProfiler (29) respectively. The gene set libraries for GSEA ( **Supplementary File 1**)  Gene set library for GSEA  Click here for additional data file
Genes (5): ZC3H7B, GPS2, HMG20B, LMO1, MAPK3

Column: DataSheet_1.xlsx-Supplementary_file_1-Unnamed_1002
Caption: R-packages limma (28) and clusterProfiler (29) respectively. The gene set libraries for GSEA ( **Supplementary File 1**)  Gene set library for GSEA  Click here for additional data file
Genes (5): SP140, PCBD2, MAPK1, TCEAL1, MLIP

Column: DataSheet_1.xlsx-Supplementary_file_1-Unnamed_1003
Caption: R-packages limma (28) and clusterProfiler (29) respectively. The gene set libraries for GSEA ( **Supplementary File 1**)  Gene set library for GSEA  Click here for additional data file
Genes (5): UBN1, TGFB3, ZC3H7A, HMG20A, MAPK6

Column: DataSheet_1.xlsx-Supplementary_file_1-Unnamed_1004
Caption: R-packages limma (28) and clusterProfiler (29) respectively. The gene set libraries for GSEA ( **Supplementary File 1**)  Gene set library for GSEA  Click here for additional data file
Genes (5): PARK7, ZNF600, CDX4, ZNF286A, MAPK4

Column: DataSheet_1.xlsx-Supplementary_file_1-Unnamed_1031
Caption: R-packages limma (28) and clusterProfiler (29) respectively. The gene set libraries for GSEA ( **Supplementary File 1**)  Gene set library for GSEA  Click here for additional data file
Genes (5): CALML3, MAPK9, SMAD1, ZNF701, MAP2K5

Column: DataSheet_1.xlsx-Supplementary_file_1-Unnamed_1032
Caption: R-packages limma (28) and clusterProfiler (29) respectively. The gene set libraries for GSEA ( **Supplementary File 1**)  Gene set library for GSEA  Click here for additional data file
Genes (5): OR7D2, HGF, ESRRA, CALML4, MAPK8
